Source: Rummagene, which extracts columns of genes from supplementary tables. Genes are given as human symbols even where the study used another organism, and not in the table's order.

Genes (25): GRB7 TM4SF1 PCSK6 GATA3 SCGB2A2 TTLL4 PSMD3 RAD51B IDH1 PGAP3 CRISP3 ESYT3 AGR3 DCLRE1C BCAS1 MIEN1 PMAIP1 DUSP10 SPMIP5 C5AR2 FAM90A1 TFCP2L1 STARD3 SMIM8 SERHL2
Column: fgene-13-884028.nxml--Molecular_subtypes
Caption: genes with highest specificity score of each subtype, the gene lists are shown in **Table 4**  Specific biomarkers of each BRCA subtype and their enrichment pathways. The listed biomarkers rank in descending order from high to low specific scoreER+AGR3GATA3PCSK6FLJ45983BCAS1PMAIP1GPR77SCGB2A2C10orf82HER2+STARD3GRB7C17orf37CRISP3SERHL2PGAP3PSMD3IDH1DUSP10TNBCTFCP2L1DGCR5C6orf162DCLRE1CFAM90A1RAD51L1TTLL4TM4SF1ESYT3

Paper: PMC9137453
